Gene lists read by software from the paper's tables and supplementary files (Rummagene). Names were converted to human gene symbols, whatever the organism studied; row order is not kept.

Genes (887): ABCB1, ABCB4, ABCC1, ABCC4, ABCC5, ABI1, ACHE, ACTL6A, ACTN4, ACTR2, ACVRL1, ADAM17, ADAM9, ADCY2, ADIPOQ, ADIPOR1, AGER, AGR2, AGR3, AHNAK, AHR, AHRR, AICDA, AIF1, AKAP10, AKR1B10, AKT1, AKT2, AKT3, ALB, ALCAM, ALDH1A1, ALDH2, ALDOA, ALK, AMACR, AMBP, ANGPT1, ANGPT4, ANLN, ANO1, ANPEP, ANXA1, APEX1, API5, AQP1, AQP3, AQP4, AREG, ARF1, ARF6, ARHGDIA, ARHGDIB, ARRB1, ASAP1, ASPH, ASPM, ASRGL1, ATAD2, ATF3, ATP5F1B, ATP6V1A, ATP6V1C1, ATP7B, AURKA, AXL, AZGP1, BAALC, BABAM2, BAG1, BAK1, BAX, BCL11B, BCL2A1, BCL2L11, BCL3, BCL6, BCR, BDNF, BIN1, BIRC2, BIRC3, BIRC5, BIRC6, BIRC7, BLTP2, BMAL1, BMI1, BMP2, BMP6, BMP7, BPTF, BRAF, BRCA1, BRCA2, BRF2, BRIP1, BRMS1, BST2, BTG1, BTLA, CA2, CA9, CAB39L, CALR, CANT1, CAP1, CASP10, CASP14, CASR, CAV1, CAV2, CBLB, CBX1, CCDC88A, CCL19, CCL2, CCL21, CCL7, CCN4, CCND1, CCND2, CCNE1, CCNE2, CCR7, CD163, CD177, CD1A, CD2, CD200, CD247, CD248, CD274, CD34, CD4, CD44, CD47, CD55, CD63, CD69, CD80, CD82, CD83, CD9, CD99, CDC20, CDC25B, CDC6, CDC73, CDCA8, CDH17, CDK1, CDK2, CDK5, CDK5R1, CDK6, CDK8, CDKN1A, CDKN1B, CDKN2D, CDX2, CEACAM1, CEACAM5, CEACAM6, CEBPA, CFL1, CFLAR, CFTR, CHD1L, CHI3L1, CHKA, CIB1, CIP2A, CKAP2, CLDN1, CLDN10, CLDN11, CLDN3, CLDN4, CLIC1, CNMD, CNN1, COMMD1, COP1, COPS5, CPSF4, CRIP1, CRKL, CRTC1, CRY2, CSE1L, CSF1R, CSF3R, CSNK2A1, CST3, CSTA, CTCFL, CTHRC1, CTNND1, CTNND2, CTTN, CUL1, CUL7, CXCL1, CXCL10, CXCL2, CXCL5, CYP24A1, CYP2B6, CYP2W1, CYP3A5, DAB2IP, DBF4, DCK, DCLK1, DCN, DDR1, DEK, DEPTOR, DIO3, DLX4, DNAJA3, DNM1L, DNM2, DNMT1, DNMT3A, DNMT3B, DRG1, DROSHA, DSP, DUSP6, DYRK2, E2F1, E2F3, E2F5, E2F7, EBAG9, ECT2, EDN2, EDNRB, EEF1A2, EFEMP1, EFEMP2, EFNB2, EGFR, EGLN1, EGLN2, EGLN3, EHF, EHMT2, EIF3B, EIF3E, EIF4A2, EIF4EBP1, EIF4G1, ELF1, ELOC, ENG, ENO2, ENPP2, EPAS1, EPCAM, EPHA1, EPHA5, EPHB1, EPHX1, EPOR, EPS15, EPS8, ERBB2, ERBB3, ERCC1, ERN1, ESRP1, ETV1, ETV6, EZH2, FABP5, FADD, FAM3C, FANCD2, FASLG, FASN, FCGR3A, FERMT1, FERMT2, FGF10, FGF19, FGF9, FGFR1, FGFR2, FGFR3, FIP1L1, FIS1, FKBPL, FLOT1, FLOT2, FLT1, FLT3, FMNL3, FOLR1, FOSL1, FOXA1, FOXA2, FOXC1, FOXF2, FOXL2, FOXM1, FOXO1, FOXP2, FOXQ1, FSCN1, FSCN2, FXYD5, FZD1, FZD6, GAL, GAPDH, GATA3, GATA6, GDF15, GDNF, GINS1, GJA3, GJB2, GJB6, GLI2, GMNN, GNMT, GNRH2, GOLPH3, GPC6, GPI, GPLD1, GPNMB, GPT, GRB2, GRB7, GREB1, GRIN2B, GSK3B, GSN, GSTA1, GSTP1, GZMB, HDAC9, HES1, HEY1, HGF, HK1, HLA-A, HLA-B, HLA-C, HLA-DRA, HLA-G, HLTF, HLX, HMGA1, HMGA2, HMGB1, HNRNPA2B1, HNRNPK, HNRNPUL1, HOOK3, HOXA1, HOXA10, HOXA13, HOXA5, HOXA9, HOXB13, HOXB7, HOXB9, HOXC11, HOXC6, HOXC8, HOXD10, HOXD13, HSF1, HSP90AB1, HSPB1, HSPB6, HSPD1, HTATIP2, ICAM1, ID2, ID4, IDH2, IDO1, IER3, IFNG, IGF1, IGF1R, IGF2BP1, IGF2BP2, IGF2BP3, IGFBP3, IGFBP7, IKZF1, IL10, IL11, IL12A, IL17A, IL22, IL24, IL2RA, IL32, IL6, IL7, IL7R, ING3, ING4, INHBA, INPPL1, IQGAP1, IQSEC1, ITGA3, ITGA5, ITGA6, ITGA7, ITGAM, ITGAX, ITGB1, ITGB3, ITLN1, JAG1, JMJD6, JUN, JUND, JUP, KAT5, KCNH1, KCNN4, KCTD12, KDM4A, KDM5A, KDR, KEAP1, KIF26B, KIF2C, KIFC1, KISS1, KIT, KITLG, KL, KLF5, KLF6, KLK10, KLK11, KLK13, KLK3, KLK5, KLK6, KLK7, KLK8, KLRK1, KMO, KMT2C, KPNA2, KRAS, KRT10, KRT16, KRT17, KRT19, KRT20, KRT7, LAMB3, LAMC1, LAMP3, LAPTM4B, LASP1, LAT2, LATS2, LBR, LCN2, LDHA, LDHB, LEP, LETM1, LETMD1, LGALS3BP, LGALS4, LGALS8, LGALS9, LGR5, LIF, LIFR, LIMS1, LMNA, LMO2, LPCAT1, LRIG3, LYN, LYPD3, MACC1, MAD1L1, MAML2, MAP3K3, MAP3K8, MAP4K4, MAPK1, MAPK14, MAPK3, MAPRE1, MARK2, MCM2, MCM3, MCM7, MCRS1, MDK, MDM2, MECOM, MEIS1, MEOX2, MET, MFAP5, MFGE8, MIA, MICB, MME, MMP1, MMP10, MMP13, MMP14, MMP16, MMP7, MSH2, MSH6, MSI2, MTA1, MTDH, MTHFD2, MTSS1, MUC4, MUCL1, MUS81, MUTYH, MVP, MYB, MYC, MYCL, NACC1, NAMPT, NANOG, NBN, NCOA1, NCOA2, NCOR2, NCR1, NDC80, NDRG1, NDRG2, NDUFA13, NEDD9, NEK2, NET1, NETO2, NFE2L2, NFKBIA, NFYC, NGFR, NHERF1, NIPBL, NKX2-1, NLK, NLRP7, NME1, NOG, NOTCH3, NOVA1, NPAS2, NPTX2, NQO2, NR1I2, NR2F2, NR5A1, NRCAM, NRP1, NTRK2, NTS, ODC1, OGG1, OLFM4, OPA1, OPRK1, OSM, PA2G4, PABPC1, PAK1, PAK2, PAK4, PARP1, PAWR, PAX5, PAX8, PBX2, PCNA, PDCD1LG2, PDGFA, PDGFRA, PDPK1, PDSS2, PEBP1, PEG10, PFN2, PGC, PGF, PGR, PHB1, PHLDA1, PI4KA, PIGR, PIK3CA, PIK3CG, PIK3R4, PIM1, PKM, PLA2G10, PLA2G3, PLAU, PLAUR, PLEC, PLK1, PMEL, PML, PMS2, PODXL, POLB, POLQ, POSTN, POU2F1, POU5F1, PPARD, PPARG, PPIA, PPM1D, PPP1R13L, PPP1R1B, PPP4C, PRAME, PRKACA, PRKCA, PRKCB, PRKCI, PRKD1, PRL, PRMT5, PRNP, PRP4K, PRR13, PRRX1, PRSS3, PRSS8, PRUNE2, PSCA, PSMB9, PSMC5, PTGER1, PTGS2, PTHLH, PTK2, PTK6, PTK7, PTN, PTOV1, PTP4A3, PTPN1, PTPN11, PTPN12, PTPRC, PTPRH, PTPRM, PTPRO, PTRH2, PTX3, PVR, PXN, PYGB, QSOX1, RAB1B, RAB22A, RABGEF1, RAC1, RAC3, RAD21, RAD52, RAD54B, RAF1, RAP1B, RASSF6, RB1CC1, RBBP8, RBM38, RBM4, RCE1, RCHY1, RECK, RECQL, REG4, REL, REN, RFC3, RGS1, RGS2, RHBDD2, RICTOR, RIN1, RING1, RIOX2, RLN2, RNF43, RNF7, ROCK2, RPS6KB1, RPS6KB2, RRAS2, RRBP1, RRM2, RRM2B, RSF1, RUNX1T1, RUNX2, S100A8, S100A9, SACK1D, SCAF1, SCRN1, SDC1, SDC2, SEC14L1, SELE, SELP, SEMA3A, SEMA3C, SENP1, SENP5, SERPINB1, SERPIND1, SERPINE1, SFRP1, SGK3, SHH, SIRPA, SIRT2, SIRT7, SKAP2, SKP2, SLC22A17, SLC28A1, SLC29A1, SLC2A1, SLC2A3, SLC40A1, SLC5A5, SMAD9, SMARCA4, SMARCB1, SMO, SMYD2, SMYD3, SNAI2, SND1, SOX1, SOX17, SOX18, SOX2, SOX4, SOX9, SP1, SPAG5, SPAG9, SPDEF, SPDYA, SPHK1, SPINT2, SPN, SPRED2, SPRR1A, SPRY2, SRD5A1, SRI, SRXN1, SSTR2, ST3GAL1, ST6GALNAC1, STARD13, STAT1, STAT5A, STEAP1, STOML2, STYK1, SULF1, SULF2, SUSD4, SYK, TACC1, TACC3, TACSTD2, TAP1, TAPBP, TBL1XR1, TBX21, TEAD4, TERF1, TERT, TES, TFAP2A, TFAP2B, TFAP2C, TFAP4, TFPI2, TGFB1, THBD, TIMELESS, TIMP2, TIMP4, TK1, TLN1, TLR5, TM4SF1, TMEM132D, TMEM8B, TMEM97, TNF, TNFRSF11B, TNFRSF1A, TNFRSF6B, TNFSF10, TNIK, TNK2, TNS4, TOP2A, TP63, TPD52, TPO, TPT1, TPX2, TRA2B, TRAF6, TREM1, TRIB3, TRIM24, TRIM26, TRIM33, TRPS1, TUFM, TWIST1, TYMS, TYR, UBD, UBE2S, UBR5, UCP2, UPP1, URGCP, USP42, UTS2R, VAV3, VCP, VDR, VEGFA, VEZT, VHL, VIM, VMP1, VTCN1, VTN, WASL, WDR62, WIPF1, WNT11, WNT7A, WT1, XPC, XPO1, XPO6, XRCC1, YAP1, YBX1, YWHAG, YWHAQ, YWHAZ, ZAP70, ZEB1, ZKSCAN1, ZNF148, ZNF217, ZNF703
Column: 41598_2018_21691_MOESM3_ESM.xlsx-Sheet1-Gene
Caption: 30 and these genes were then used for functional enrichment and integrative analysis (Table **S2**)  Table S2

Genes (94): ACTL6A, ACTR2, ADIPOR1, AKT2, ARF6, ATP6V1C1, ATP7B, BAG1, BCL6, BIRC2, BIRC5, BRF2, CAB39L, CBX1, CD9, CD99, CKAP2, COP1, COPS5, CPSF4, CUL1, CUL7, DBF4, DCK, DNM1L, DNM2, E2F3, EBAG9, EGLN2, EHMT2, EIF3B, ERBB2, ETV6, EZH2, FADD, FIP1L1, FLOT1, GMNN, GRB2, HLTF, HMGB1, HNRNPA2B1, ING3, ING4, IQGAP1, JUP, KAT5, KDM4A, KDM5A, KEAP1, KRAS, LASP1, LETM1, MAPK14, MSI2, MTDH, MUS81, NACC1, NDC80, NET1, OGG1, OPA1, PAK1, PAK4, PCNA, PI4KA, PIK3R4, PRKACA, PSMC5, PTPN12, RAB1B, RAB22A, RAC1, RAD52, RAP1B, RB1CC1, RFC3, RIOX2, RNF7, RPS6KB1, RRAS2, SCRN1, SENP5, SIRT2, SMARCA4, SMYD2, SPAG5, SRI, STYK1, TERF1, URGCP, VHL, YAP1, ZNF148
Column: 41598_2018_21691_MOESM4_ESM.xlsx-Sheet1-Gene
Caption: and gene overexpression, 95 genes were identified with consistent CNGs and gene up-regulation (Table **S3**)  Table S3

Genes (8): ACTL6A, ATP6V1C1, BCL6, EBAG9, KRAS, MTDH, OPA1, SENP5
Column: 41598_2018_21691_MOESM6_ESM.xlsx-Sheet1-Unnamed_0
Caption: Table S5

Genes (1814): ABCB1, ABCB4, ABCC1, ABCC2, ABCC4, ABCC5, ABCG2, ABCG4, ABI1, ACAT1, ACE2, ACHE, ACOT8, ACTA2, ACTL6A, ACTN4, ACTR2, ACTR3, ACVR1C, ACVRL1, ADAM10, ADAM12, ADAM17, ADAM19, ADAM9, ADAR, ADCY2, ADIPOQ, ADIPOR1, ADM, ADRA1B, ADRA2C, ADRB2, AFAP1L1, AFAP1L2, AGER, AGR2, AGR3, AHNAK, AHR, AHRR, AICDA, AIF1, AKAP10, AKAP12, AKR1B10, AKT1, AKT2, AKT3, ALB, ALCAM, ALDH1A1, ALDH2, ALDOA, ALK, ALOX5, AMACR, AMBP, AMFR, AMH, AMOT, ANAPC1, ANGPT1, ANGPT2, ANGPT4, ANLN, ANO1, ANO7, ANPEP, ANXA1, ANXA10, ANXA2, ANXA3, ANXA5, APAF1, APEX1, API5, APOA1, APOBEC3B, AQP1, AQP3, AQP4, AQP5, AR, AREG, ARF1, ARF6, ARG1, ARG2, ARHGAP26, ARHGAP35, ARHGDIA, ARHGDIB, ARID1A, ARL6IP5, ARNT, ARNT2, ARRB1, ASAH1, ASAP1, ASCL1, ASPH, ASPM, ASRGL1, ASS1, ATAD2, ATAD3A, ATF3, ATF4, ATG10, ATG5, ATM, ATOH1, ATP5F1B, ATP5IF1, ATP6V1A, ATP6V1C1, ATP7B, ATRX, AURKA, AURKB, AXL, AZGP1, B2M, B4GALNT1, BAALC, BABAM2, BACH2, BAD, BAG1, BAG3, BAK1, BAP1, BARD1, BATF2, BAX, BBC3, BCAR1, BCL11B, BCL2, BCL2A1, BCL2L1, BCL2L11, BCL2L12, BCL3, BCL6, BCR, BDNF, BECN1, BGN, BHLHE40, BIK, BIN1, BIRC2, BIRC3, BIRC5, BIRC6, BIRC7, BLCAP, BLID, BLTP2, BMAL1, BMI1, BMP2, BMP4, BMP6, BMP7, BMPR1A, BMPR1B, BMPR2, BNIP3, BPTF, BRAF, BRAP, BRCA1, BRCA2, BRD7, BRF2, BRIP1, BRMS1, BSG, BST1, BST2, BTG1, BTG3, BTLA, BUB1, BUB1B, C10orf90, C1QBP, CA12, CA2, CA9, CAB39L, CADM1, CALCRL, CALR, CAMP, CANT1, CAP1, CAPG, CAPN10, CAPZA1, CARD10, CARD18, CASP10, CASP14, CASP3, CASP8, CASP8AP2, CASP9, CASR, CAV1, CAV2, CBL, CBLB, CBS, CBX1, CBX7, CCDC88A, CCL19, CCL2, CCL20, CCL21, CCL22, CCL7, CCN1, CCN2, CCN4, CCN5, CCNA2, CCNB1, CCNB2, CCND1, CCND2, CCNE1, CCNE2, CCNG2, CCNH, CCNJ, CCR5, CCR6, CCR7, CCR9, CD109, CD14, CD151, CD160, CD163, CD177, CD1A, CD2, CD200, CD226, CD247, CD248, CD274, CD276, CD34, CD38, CD4, CD40, CD40LG, CD44, CD47, CD5, CD55, CD63, CD68, CD69, CD80, CD82, CD83, CD8A, CD9, CD99, CDC20, CDC25A, CDC25B, CDC6, CDC7, CDC73, CDCA8, CDCP1, CDH1, CDH11, CDH13, CDH17, CDH2, CDH3, CDK1, CDK2, CDK2AP1, CDK4, CDK5, CDK5R1, CDK6, CDK8, CDKN1A, CDKN1B, CDKN1C, CDKN2A, CDKN2B, CDKN2D, CDT1, CDX2, CEACAM1, CEACAM5, CEACAM6, CEBPA, CEBPB, CENPA, CENPH, CEP43, CFL1, CFLAR, CFTR, CHAF1A, CHAF1B, CHD1L, CHEK1, CHEK2, CHGA, CHI3L1, CHKA, CHST11, CHST15, CIAPIN1, CIB1, CIP2A, CITED2, CKAP2, CKMT1B, CKS1B, CKS2, CLCN3, CLDN1, CLDN10, CLDN11, CLDN3, CLDN4, CLDN7, CLIC1, CLIC4, CLU, CMTM7, CNMD, CNN1, CNR1, CNR2, COL18A1, COL4A3, COL4A6, COMMD1, COP1, COPS5, COX7A2, CPE, CPS1, CPSF4, CRABP1, CRBN, CREB1, CREBBP, CRIP1, CRIPTO, CRKL, CRLF2, CRMP1, CRNN, CRP, CRTC1, CRY1, CRY2, CRYAB, CSE1L, CSF1, CSF1R, CSF2RB, CSF3R, CSK, CSNK2A1, CSPG4, CST3, CSTA, CTAG1B, CTCFL, CTHRC1, CTLA4, CTNNA1, CTNNAL1, CTNNB1, CTNND1, CTNND2, CTSB, CTSD, CTSS, CTTN, CUL1, CUL7, CX3CL1, CX3CR1, CXCL1, CXCL10, CXCL12, CXCL13, CXCL16, CXCL2, CXCL5, CXCR1, CXCR2, CXCR3, CXCR4, CXCR5, CXXC4, CXXC5, CYB5A, CYB5R2, CYB5R3, CYBB, CYP19A1, CYP1A1, CYP1B1, CYP24A1, CYP2B6, CYP2W1, CYP3A5, DAB2IP, DACH2, DBF4, DCC, DCK, DCLK1, DCN, DDC, DDIT4, DDR1, DDR2, DDX27, DDX3X, DEK, DEPTOR, DIABLO, DICER1, DIO3, DIRAS3, DIXDC1, DKC1, DKK1, DKK3, DLC1, DLGAP5, DLK1, DLL1, DLL4, DLX4, DNAAF4, DNAJA3, DNAJC12, DNM1L, DNM2, DNMT1, DNMT3A, DNMT3B, DOK2, DPYD, DPYSL5, DRG1, DROSHA, DSC3, DSG1, DSG2, DSG3, DSP, DSPP, DUSP1, DUSP6, DVL1, DYRK2, E2F1, E2F3, E2F5, E2F7, EBAG9, ECM1, ECRG4, ECT2, EDIL3, EDN2, EDNRA, EDNRB, EEF1A1, EEF1A2, EFEMP1, EFEMP2, EFNA4, EFNB1, EFNB2, EGF, EGFL7, EGFR, EGLN1, EGLN2, EGLN3, EHD1, EHF, EHMT2, EI24, EIF2AK2, EIF3A, EIF3B, EIF3E, EIF3I, EIF4A2, EIF4E, EIF4EBP1, EIF4EBP3, EIF4G1, EIF5A, ELAVL1, ELF1, ELMO3, ELOC, EN1, ENG, ENO1, ENO2, ENPEP, ENPP2, ENTPD5, EP300, EPAS1, EPCAM, EPHA1, EPHA2, EPHA3, EPHA5, EPHA7, EPHB1, EPHX1, EPOR, EPPIN, EPS15, EPS8, ERBB2, ERBB3, ERBB4, ERCC1, ERG, ERN1, ERP29, ERRFI1, ESM1, ESR1, ESR2, ESRP1, ESRRA, ETS1, ETV1, ETV6, EZH2, EZR, F11R, F2, F2R, F2RL1, F3, FABP1, FABP5, FABP7, FADD, FAM3C, FANCD2, FAP, FAS, FASLG, FASN, FAT1, FBP1, FBXO8, FBXW7, FCER2, FCGR3A, FERMT1, FERMT2, FGF1, FGF10, FGF19, FGF2, FGF7, FGF8, FGF9, FGFBP1, FGFR1, FGFR2, FGFR3, FGFR4, FHIT, FHL2, FIP1L1, FIS1, FKBPL, FLI1, FLNA, FLOT1, FLOT2, FLT1, FLT3, FLT4, FMNL3, FN1, FOLH1, FOLR1, FOS, FOSL1, FOXA1, FOXA2, FOXC1, FOXC2, FOXD3, FOXF1, FOXF2, FOXL2, FOXM1, FOXO1, FOXO3, FOXO4, FOXP1, FOXP2, FOXP3, FOXQ1, FRAT1, FRS2, FRZB, FSCN1, FSCN2, FSIP1, FST, FTH1, FUT2, FUT3, FUT8, FXYD5, FZD1, FZD2, FZD6, G3BP1, G6PD, GAB1, GABRE, GABRP, GADD45A, GAL, GALNT3, GALNT5, GALNT6, GAPDH, GART, GATA3, GATA4, GATA6, GBP1, GBX2, GCNT1, GCNT3, GDF15, GDF9, GDNF, GINS1, GINS3, GJA1, GJA3, GJB2, GJB6, GKN1, GLI1, GLI2, GMNN, GNAO1, GNG7, GNMT, GNRH1, GNRH2, GNRHR, GOLPH3, GOT1, GPC3, GPC6, GPI, GPLD1, GPNMB, GPR34, GPT, GPX3, GRB2, GRB7, GREB1, GREM1, GRIA2, GRIN2B, GRN, GSC, GSK3B, GSN, GSTA1, GSTM1, GSTP1, GTF2H5, GZMB, H2AX, HAVCR2, HAX1, HBEGF, HDAC1, HDAC10, HDAC2, HDAC3, HDAC6, HDAC9, HDGF, HERC5, HES1, HEY1, HEY2, HGF, HHIP, HIC1, HIF1A, HJURP, HK1, HK2, HLA-A, HLA-B, HLA-C, HLA-DRA, HLA-E, HLA-G, HLTF, HLX, HMGA1, HMGA2, HMGB1, HMGB2, HMGB3, HMMR, HMOX1, HNF4A, HNRNPA2B1, HNRNPK, HNRNPUL1, HOMER1, HOOK3, HOXA1, HOXA10, HOXA13, HOXA5, HOXA9, HOXB13, HOXB7, HOXB9, HOXC11, HOXC6, HOXC8, HOXD10, HOXD13, HP, HPGD, HPSE, HPSE2, HRAS, HRH1, HSF1, HSP90AA1, HSP90AB1, HSP90B1, HSPA2, HSPA4, HSPA4L, HSPA5, HSPB1, HSPB6, HSPB8, HSPD1, HTATIP2, HTRA1, HTRA2, HTRA3, HTT, HYAL1, HYAL2, ICAM1, ID1, ID2, ID3, ID4, IDH1, IDH2, IDO1, IER3, IFIT2, IFNG, IGF1, IGF1R, IGF2, IGF2BP1, IGF2BP2, IGF2BP3, IGFBP3, IGFBP7, IKZF1, IL10, IL11, IL12A, IL17A, IL17RA, IL18, IL1A, IL1B, IL22, IL24, IL2RA, IL32, IL36A, IL3RA, IL4, IL5, IL6, IL6R, IL7, IL7R, IL9, ILF2, ILK, IMP3, ING3, ING4, ING5, INHA, INHBA, INPP5F, INPPL1, IQGAP1, IQSEC1, IRF4, ISG15, ISL1, IST1, ITGA3, ITGA4, ITGA5, ITGA6, ITGA7, ITGAM, ITGAV, ITGAX, ITGB1, ITGB2, ITGB3, ITGB6, ITLN1, ITM2A, ITPKA, JAG1, JAK2, JMJD6, JUN, JUND, JUP, KAT2B, KAT5, KCNG3, KCNH1, KCNN4, KCTD12, KDM1A, KDM3A, KDM3B, KDM4A, KDM5A, KDM6A, KDR, KEAP1, KHDRBS1, KIF11, KIF14, KIF1B, KIF26B, KIF2A, KIF2C, KIFC1, KISS1, KISS1R, KIT, KITLG, KL, KLF4, KLF5, KLF6, KLF8, KLK10, KLK11, KLK13, KLK14, KLK15, KLK3, KLK4, KLK5, KLK6, KLK7, KLK8, KLRK1, KMO, KMT2A, KMT2C, KMT2D, KPNA2, KRAS, KRT10, KRT16, KRT17, KRT18, KRT19, KRT20, KRT5, KRT6A, KRT6B, KRT7, KRT75, KRT8, L1CAM, LAMB3, LAMC1, LAMC2, LAMP3, LAPTM4B, LASP1, LAT2, LATS2, LBR, LCN2, LDHA, LDHB, LEF1, LEP, LEPR, LETM1, LETMD1, LGALS1, LGALS3, LGALS3BP, LGALS4, LGALS8, LGALS9, LGMN, LGR4, LGR5, LIF, LIFR, LIMD1, LIMS1, LIN28A, LIN28B, LLGL1, LMNA, LMO2, LMTK3, LOX, LOXL2, LPCAT1, LPL, LRIG1, LRIG3, LRRFIP1, LTF, LYN, LYPD3, LZTS1, MACC1, MACROD1, MAD1L1, MAD2L1, MAGEA10, MAGEA11, MAGEA3, MAGEA4, MAGEC1, MAGED1, MAGED4, MAGED4B, MAGI1, MAL, MAML2, MAP1LC3A, MAP1LC3B, MAP2K1, MAP2K4, MAP3K11, MAP3K3, MAP3K7, MAP3K8, MAP4K4, MAP7, MAPK1, MAPK14, MAPK3, MAPRE1, MAPT, MARK2, MASP2, MB, MCAM, MCL1, MCM2, MCM3, MCM5, MCM6, MCM7, MCRS1, MDK, MDM2, MDM4, ME1, MECOM, MEIS1, MEN1, MEOX2, MET, MFAP5, MFGE8, MGAT5, MGMT, MIA, MICA, MICB, MIF, MKI67, MLANA, MLH1, MLLT1, MLLT11, MME, MMP1, MMP10, MMP11, MMP13, MMP14, MMP15, MMP16, MMP2, MMP21, MMP26, MMP7, MMP9, MN1, MOK, MS4A1, MSH2, MSH6, MSI1, MSI2, MSLN, MSN, MST1, MST1R, MSX2, MT1A, MT2A, MT3, MTA1, MTA2, MTA3, MTAP, MTDH, MTHFD2, MTOR, MTSS1, MUC1, MUC16, MUC4, MUC5AC, MUC5B, MUCL1, MUS81, MUTYH, MVP, MXI1, MYB, MYC, MYCL, MYD88, MYH9, NACC1, NAMPT, NANOG, NAPSA, NAT1, NBN, NCAM1, NCAPD3, NCOA1, NCOA2, NCOA3, NCOR2, NCR1, NCR3LG1, NDC80, NDRG1, NDRG2, NDUFA13, NDUFAF2, NEDD4, NEDD9, NEK2, NES, NET1, NETO2, NF1, NFE2L2, NFKB1, NFKBIA, NFYC, NGFR, NHERF1, NIPBL, NISCH, NKD1, NKX2-1, NLK, NLRP7, NME1, NNAT, NNMT, NOB1, NODAL, NOG, NOS2, NOTCH1, NOTCH2, NOTCH3, NOVA1, NPAS2, NPM1, NPRL2, NPTX2, NQO1, NQO2, NR0B1, NR1I2, NR2F2, NR4A2, NR5A1, NRAS, NRBP1, NRCAM, NRG1, NRP1, NRP2, NT5E, NTRK2, NTS, NUAK1, NUCLEOLIN, NUF2, NUMB, ODC1, OGG1, OIP5, OLFM4, OPA1, OPCML, OPRK1, OSBPL5, OSM, OTC, OTUD7B, P2RX7, P2RY8, PA2G4, PABPC1, PAEP, PAFAH1B1, PAK1, PAK2, PAK4, PAK6, PARK7, PARP1, PARVB, PAWR, PAX3, PAX5, PAX7, PAX8, PBK, PBRM1, PBX2, PCBP1, PCMT1, PCNA, PDCD1, PDCD1LG2, PDCD4, PDCD7, PDGFA, PDGFB, PDGFRA, PDGFRB, PDIA3, PDPK1, PDPN, PDSS2, PEA15, PEBP1, PEBP4, PEG10, PELP1, PER1, PER2, PER3, PFDN1, PFN1, PFN2, PGC, PGF, PGK1, PGR, PHB1, PHLDA1, PHLPP1, PHLPP2, PI4KA, PICK1, PIGR, PIK3C3, PIK3CA, PIK3CD, PIK3CG, PIK3R1, PIK3R4, PIM1, PINX1, PIP, PIP5K1C, PIWIL1, PKM, PLA2G10, PLA2G3, PLAAT3, PLAU, PLAUR, PLCB2, PLCD1, PLEC, PLK1, PLS3, PLXNB1, PLXNB2, PMEL, PML, PMP22, PMS2, PNKD, PODXL, POFUT1, POLB, POLQ, POPDC3, POSTN, POU2F1, POU5F1, PPA1, PPARA, PPARD, PPARG, PPIA, PPM1D, PPP1R13L, PPP1R1B, PPP2CA, PPP4C, PRAME, PRDX1, PRF1, PRKACA, PRKCA, PRKCB, PRKCI, PRKCZ, PRKD1, PRKD2, PRL, PRMT5, PRNP, PROK1, PROKR1, PROM1, PRP4K, PRR13, PRRX1, PRSS3, PRSS8, PRUNE2, PSCA, PSMB9, PSMC5, PSMD10, PSMD9, PSME3, PTCH1, PTEN, PTGER1, PTGES, PTGS1, PTGS2, PTHLH, PTK2, PTK2B, PTK6, PTK7, PTMA, PTN, PTOV1, PTP4A3, PTPN1, PTPN11, PTPN12, PTPN13, PTPRC, PTPRH, PTPRM, PTPRO, PTRH2, PTTG1, PTTG1IP, PTX3, PVR, PXN, PYGB, QKI, QSOX1, RAB11FIP4, RAB1B, RAB22A, RAB27A, RAB27B, RAB31, RAB5A, RABGEF1, RAC1, RAC3, RACGAP1, RAD21, RAD52, RAD54B, RAF1, RALBP1, RANBP2, RAP1B, RARB, RASSF1, RASSF6, RB1, RB1CC1, RBBP8, RBM3, RBM38, RBM4, RBMXL2, RBX1, RCE1, RCHY1, RDH12, RDX, RECK, RECQL, REG1A, REG1B, REG4, REL, RELA, REN, REPS2, RET, REV3L, RFC3, RGS1, RGS2, RGS5, RGS6, RHBDD2, RHOA, RHOB, RHOC, RHOV, RICTOR, RIGI, RIN1, RING1, RIOX2, RIT1, RLN2, RNF43, RNF7, ROBO1, ROCK1, ROCK2, ROR1, ROR2, RPL36, RPS4X, RPS6, RPS6KA3, RPS6KA6, RPS6KB1, RPS6KB2, RRAS2, RRBP1, RRM1, RRM2, RRM2B, RSF1, RUNX1, RUNX1T1, RUNX2, RUNX3, S100A1, S100A10, S100A11, S100A14, S100A4, S100A6, S100A8, S100A9, S100P, SACK1D, SAFB, SAFB2, SALL4, SASS6, SATB1, SATB2, SCAF1, SCGB1D2, SCGB2A1, SCGB2A2, SCRN1, SCUBE2, SDC1, SDC2, SDHB, SEC14L1, SELE, SELENBP1, SELP, SEMA3A, SEMA3C, SEMA3F, SEMA4D, SEMA6A, SEMG1, SEMG2, SENP1, SENP5, SERBP1, SERPINA3, SERPINB1, SERPINB2, SERPINB5, SERPIND1, SERPINE1, SERPINE2, SERPINF1, SESN2, SETD7, SETDB1, SF3B3, SFN, SFRP1, SGK1, SGK3, SGPP1, SGTA, SH3PXD2A, SHC1, SHH, SIK3, SIRPA, SIRT1, SIRT2, SIRT3, SIRT6, SIRT7, SIX1, SKAP2, SKP2, SLC16A1, SLC16A4, SLC22A1, SLC22A17, SLC22A2, SLC28A1, SLC29A1, SLC2A1, SLC2A3, SLC34A2, SLC39A1, SLC39A6, SLC3A2, SLC40A1, SLC5A5, SLC5A8, SLC67A1, SLC7A11, SLC7A5, SLIT2, SMAD1, SMAD2, SMAD3, SMAD4, SMAD5, SMAD9, SMARCA4, SMARCB1, SMC1A, SMO, SMYD2, SMYD3, SNAI1, SNAI2, SNCG, SND1, SOCS2, SOCS6, SOD2, SOD3, SOST, SOX1, SOX11, SOX17, SOX18, SOX2, SOX30, SOX4, SOX7, SOX9, SP1, SPAG4, SPAG5, SPAG9, SPARC, SPARCL1, SPDEF, SPDYA, SPHK1, SPINK1, SPINT1, SPINT2, SPN, SPON2, SPP1, SPRED1, SPRED2, SPRR1A, SPRY2, SPRY4, SQSTM1, SRA1, SRC, SRD5A1, SREBF1, SRI, SRXN1, SSTR2, ST14, ST3GAL1, ST6GALNAC1, STARD13, STAT1, STAT3, STAT5A, STAT6, STC1, STC2, STEAP1, STIM1, STK11, STK4, STMN1, STOML2, STUB1, STX18, STYK1, SULF1, SULF2, SULT2B1, SUSD4, SYK, TACC1, TACC3, TACSTD2, TAGLN, TAP1, TAPBP, TARDBP, TAX1BP3, TBL1XR1, TBX21, TBXT, TCF21, TCF3, TDG, TEAD4, TEK, TERF1, TERF2, TERT, TES, TET1, TET3, TEX10, TFAM, TFAP2A, TFAP2B, TFAP2C, TFAP4, TFCP2, TFF1, TFF3, TFPI2, TGFA, TGFB1, TGFBI, TGFBR1, TGFBR2, TGIF2, TGM2, THBD, THBS1, THOP1, THRB, THY1, TIA1, TIAM1, TIMD4, TIMELESS, TIMP1, TIMP2, TIMP3, TIMP4, TIPIN, TJP1, TK1, TKTL1, TLN1, TLR2, TLR4, TLR5, TLR7, TLR9, TLX1, TM4SF1, TMEM132D, TMEM25, TMEM8B, TMEM97, TMPRSS11D, TMPRSS2, TMPRSS3, TMPRSS4, TMPRSS6, TNC, TNF, TNFAIP2, TNFAIP6, TNFAIP8, TNFRSF10A, TNFRSF10B, TNFRSF11A, TNFRSF11B, TNFRSF13B, TNFRSF1A, TNFRSF1B, TNFRSF6B, TNFRSF8, TNFSF10, TNFSF11, TNFSF13, TNIK, TNK2, TNS4, TOP2A, TOP3B, TP53, TP53AIP1, TP53BP1, TP63, TP73, TPD52, TPO, TPT1, TPX2, TRA2B, TRAF6, TRAK1, TRAP1, TREM1, TRIB3, TRIM16, TRIM21, TRIM24, TRIM26, TRIM29, TRIM3, TRIM33, TRIM35, TRIM62, TRIM66, TRIP10, TRPC3, TRPM7, TRPS1, TRPV1, TRPV2, TSG101, TSGA10, TSLP, TTK, TUBB3, TUFM, TUSC1, TUSC3, TWIST1, TWIST2, TXN, TXNIP, TXNL1, TYMP, TYMS, TYR, UBD, UBE2C, UBE2I, UBE2S, UBE3A, UBQLN1, UBR5, UCHL5, UCP2, UPP1, URGCP, USP17L2, USP2, USP22, USP28, USP42, UTS2R, VASH1, VAV3, VCAN, VCP, VDR, VEGFA, VEZT, VHL, VIL1, VIM, VMP1, VPS37A, VRK1, VTCN1, VTN, VWA5A, VWCE, WASL, WDR62, WEE1, WFDC2, WIPF1, WNT1, WNT11, WNT5A, WNT7A, WT1, WWOX, XAF1, XBP1, XDH, XIAP, XPA, XPC, XPO1, XPO6, XRCC1, XRCC5, YAP1, YBX1, YWHAB, YWHAG, YWHAQ, YWHAZ, YY1, ZAP70, ZBTB16, ZBTB4, ZBTB7A, ZDHHC2, ZEB1, ZEB2, ZFX, ZKSCAN1, ZNF148, ZNF217, ZNF366, ZNF703
Column: 41598_2018_21691_MOESM2_ESM.xlsx-Sheet1-Gene
Caption: studies and there were 1820 genes associated with CNVs in multiple cancer types (Table **S1**)  Table S1

Genes (20): ACTL6A, ATP6V1C1, BCL6, BRF2, CD99, CPSF4, CUL7, DBF4, EBAG9, EIF3B, ERBB2, FADD, HLTF, JUP, KRAS, MTDH, OPA1, RNF7, SENP5, SRI
Column: 41598_2018_21691_MOESM5_ESM.xlsx-Sheet4-Esophageal_carcinoma; 41598_2018_21691_MOESM5_ESM.xlsx-Esophageal_carcinoma-TCGA_Esophageal_carcinoma
Caption: the highest amplification rate across the three tumour samples were selected (Figure S1, Table **S4**)  Table S4

Genes (20): ACTL6A, ATP6V1C1, BCL6, CUL1, DNM2, E2F3, EBAG9, EZH2, HLTF, KDM5A, KRAS, MTDH, NACC1, OPA1, PAK1, PAK4, PRKACA, RAD52, SENP5, SIRT2
Column: 41598_2018_21691_MOESM5_ESM.xlsx-Sheet4-Ovarian_serous_cystadecarcinoma; 41598_2018_21691_MOESM5_ESM.xlsx-Ovarian_serous_cystadecarcinoma-Ovarian_serous_cystadecarcinoma
Caption: the highest amplification rate across the three tumour samples were selected (Figure S1, Table **S4**)  Table S4

Genes (20): ACTL6A, ATP6V1C1, BCL6, CD99, CPSF4, CUL7, DBF4, EBAG9, EHMT2, EIF3B, ERBB2, FADD, IQGAP1, JUP, KRAS, LASP1, MTDH, OPA1, RAB22A, SENP5
Column: 41598_2018_21691_MOESM5_ESM.xlsx-Sheet4-Esophagus-stomach_cancers; 41598_2018_21691_MOESM5_ESM.xlsx-Esophagus-stomach_cancers-Esophagus-stomach_cancers
Caption: the highest amplification rate across the three tumour samples were selected (Figure S1, Table **S4**)  Table S4

Paper: PMC5818516
